Paper: PMC13650115
Gene lists read by software from the paper's tables and supplementary files (Rummagene). Names were converted to human gene symbols, whatever the organism studied; row order is not kept.

Column: 41467_2026_77357_MOESM14_ESM.xlsx-Figure_6A-Fraction_of_RAB5A_cells
Genes (17): IFI16, IFI27, IFI35, IFI44, IFI44L, IFI6, IFIH1, IFIT1, IFIT2, IFIT3, IFIT5, IFITM1, IFITM2, IFITM3, ISG15, ISG20, OASL

Column: 41467_2026_77357_MOESM14_ESM.xlsx-Figure_7A-Unnamed_0; 41467_2026_77357_MOESM14_ESM.xlsx-Figure_7D-Unnamed_0; 41467_2026_77357_MOESM14_ESM.xlsx-Supplementary_Figure_11B-Unnamed_0
Genes (8): IFI27, IFI44, IFI44L, IFI6, IFIT1, IFIT3, ISG15, OASL

Column: 41467_2026_77357_MOESM14_ESM.xlsx-Figure_7H-Unnamed_0
Genes (7): IFI27, IFI44, IFI6, IFIT1, IFIT3, ISG15, OASL
